Paper: PMC13796411
Source: Rummagene, which extracts columns of genes from supplementary tables. Genes are given as human symbols even where the study used another organism, and not in the table's order.

Column: v1.xml-TABLE_2-Receptor
Genes (8): AKT1 CTSB EPAS1 LDHA MMP2 PTGS2 SERPINE1 TGFBR1

Column: DataSheet1.csv--GeneSymbol
Genes (496): ABAT ABCC2 ABCG2 ACACA ACADS ACHE ACSF2 ACSL1 ACTA2 ACTB ADAM17 ADIPOQ ADORA3 ADRA1D ADRA2A ADRA2B ADRA2C ADRB3 AGT AHR AIFM1 AKAP12 AKT1 AKT2 AKT3 ALB ALDH5A1 ALOX12 ALOX15 ALOX5 ALOX5AP ANGPTL4 ANK2 ANKRD11 ANKRD28 ANXA3 APAF1 APLN APOA1 AR ARHGAP18 ARNT2 ASAH1 ASAP1 ASNS ASPH ASS1 ATAD2 ATF4 ATF6 ATG12 ATG14 ATG7 ATM ATP2A2 ATP2A3 ATP5F1A ATP5F1E AURKA BACE1 BAK1 BAX BCAS3 BCHE BCL2 BCL2L1 BCL2L2 BDNF BECN1 BIRC5 BMPR1A BRAF BRCA1 BRCA2 CA12 CA2 CA4 CACNA1E CACNB3 CALR CAMK2A CAPN2 CARS1 CASP1 CASP2 CASP3 CASP7 CASP8 CASP9 CAT CAVIN2 CCL2 CCN2 CCN5 CCNA2 CCNB1 CCNB2 CCND1 CCND2 CCNE1 CCNE2 CD274 CD36 CDC25B CDH1 CDH2 CDK1 CDK2 CDK6 CDKN1A CDKN1B CDKN2A CEBPA CEBPB CERS6 CES2 CHEK1 CHEK2 CHRM1 CHRM2 CHRM3 CKB CKMT2 CLK1 CLMN CLU CNR1 CNR2 COMT CORO1C CPT1A CPVL CRADD CREBBP CRIP2 CTNNB1 CTSB CTSD CXCL12 CXCL8 CXCR4 CYCS CYP11A1 CYP17A1 CYP19A1 CYP1A1 CYP1A2 CYP1B1 CYP2C19 CYP2C8 CYP2C9 CYP3A4 DDIT3 DGAT1 DHRS3 DNAJC16 DNM1L DNMT1 DNMT3A DNMT3B DOCK11 DRD1 DRD2 DRD3 DRD4 DRD5 DST DYRK1A DYRK1B E2F1 EBF1 ECH1 ECHS1 ECI2 EEF2 EGFR EGR1 EIF2AK3 EIF2S1 ELANE EP300 EPAS1 EPHX1 ESR1 ESR2 ESRRA ESRRG ETFB EZH2 FABP4 FADS3 FAS FASN FBLN1 FDXR FEN1 FLG FLNB FLNC FN1 FOS FOXA1 FOXP1 FRMPD4 FSHB FTH1 FYN G3BP1 GADD45A GGH GJA1 GLUD1 GNAS GPER1 GPX3 GPX4 GREB1 GSDMD GSK3B GSN GSR GSTA1 GSTO1 GTF2H4 H2AX HAT1 HDAC1 HDAC6 HEXB HIF1A HK2 HLA-G HMOX1 HNF1B HNRNPM HOXA1 HOXA2 HOXB1 HOXB2 HOXB4 HOXB9 HOXC6 HSD11B1 HSD11B2 HSD17B1 HSD17B14 HSD17B2 HSD3B1 HSP90AA1 HSPA5 HSPD1 HTR2A HTR2B HTR2C HTR3A HTR6 ICAM1 IDO1 IGF1 IGF1R IGF2 IGF2R IGFBP1 IL1A IL1B IL4 IL6 INS INSR IPO4 IRS1 IRS2 ISG20 ITGA2 ITGB1 ITGB3 ITPR1 JAK2 JUP KCNH2 KCNN4 KDM2A KDM4E KIF11 KIF4A KIFC1 KLF4 KLF9 KMT2C KMT2D KRAS KRT18 LDHA LEP LIF LIG1 LPL LTA4H LTB4R LYPLAL1 MAOB MAP1LC3B MAP1LC3B2 MAP2K2 MAP4K4 MAPK1 MAPK3 MAPK8 MAPT MARCKSL1 MBTPS1 MCFD2 MCL1 MCM2 MCM3 MCM4 MCM5 MCM6 MCM7 MDM2 MGMT MGST1 MIF MLH1 MLKL MMP11 MMP2 MMP9 MSI1 MTNR1A MTNR1B MTOR MYC NCEH1 NCOA1 NCOA2 NCOA4 NCOR1 NCOR2 NDRG1 NES NF1 NFATC2 NFE2L2 NFKB1 NFKBIA NFKBIB NLRP3 NOS3 NQO1 NR1I2 NR1I3 NR3C1 NTHL1 NXN OPA1 OPRD1 OPRK1 OPRM1 OTX2 PARD3 PARP1 PAX6 PCNA PCYOX1 PDLIM1 PGD PGR PIK3R1 PIR PKM PLOD2 PLOD3 PLPP3 PLS3 POR POU5F1 PPARA PPARG PPARGC1A PRAF2 PRKDC PRRC1 PRSS23 PSAT1 PTEN PTGS1 PTGS2 PTPN1 PYCARD RARRES2 RB1 RELA RIPK1 RIPK3 RORC RPL10A RPL36 RPS12 RPS27 RPS6 RPSA RRM2 RUNX2 RXRB SALL2 SCNN1G SDHB SERPINE1 SERPINE2 SESN2 SGK1 SGMS1 SHBG SHMT2 SIRT1 SLC22A1 SLC22A6 SLC22A8 SLC25A4 SLC2A1 SLC2A12 SLC2A4 SLC3A2 SLC6A2 SLC6A3 SLC6A4 SLC7A1 SLC7A11 SMAD2 SMAD3 SNAI1 SNAI2 SNCA SOD1 SOD2 SOX1 SPARC SPTLC1 SQSTM1 SRC SRD5A2 SREBF1 SREBF2 STAR STAT1 STAT3 SULT1A1 SULT1E1 SULT2A1 SYK TACC3 TACR2 TERT TET2 TFF1 TGFB1 THBS1 THRA THRB TIMP2 TIPRL TLR8 TMEM97 TMOD2 TNF TNFRSF11B TNFRSF1A TP53 TP73 TPM4 TPP1 TRPA1 TRPV1 TRRAP TTC7B TTR TUBB TUBB3 TYR UGT1A1 UGT2B15 USP24 VCAM1 VEGFA VIM VPS41 VTN WDR5 WT1 WWOX WWTR1 XBP1 YAP1 YBX3 YY1
